Paper: PMC10807291
Source: Rummagene, which extracts columns of genes from supplementary tables. Genes are given as human symbols even where the study used another organism, and not in the table's order.

Column: Table_1.xlsx-cALT_associated_SNPs-Unnamed_1
Genes (51): SERPINA1, FLT1, PPARG, DNAJC22, FADS2, MTARC1, ANPEP, SLC2A2, HSD17B13, MAFB, CCDC18, PCCB, MERTK, ERLIN1, KAT7, APOL3, GPT, UHRF2, TM6SF2, MLXIP, SLC30A10, ABO, EFHD1, TRIM5, PANX1, TRPS1, AKNA, PNPLA3, EPHA2, HKDC1, CRIM1, MTTP, ABCB11, P2RX7, ABCB4, CPS1, CD276, S1PR2, TM4SF1, PPP1R3B, CHEK2, GPAM, CASP8, ITCH, KLF10, IL1RN, SHROOM3, NYNRIN, FTO, RORA, APOH

Column: Table_1.xlsx-cALTassociated_SNPs_in_European-Unnamed_1
Genes (39): FADS2, PANX1, IL1RN, HSD17B13, ABCB11, KLF10, SLC30A10, MTARC1, TRIM5, MLXIP, TM4SF1, ABCB4, CD276, SERPINA1, TM6SF2, CASP8, EFHD1, SLC2A2, ERLIN1, PPARG, AKNA, RORA, CRIM1, SHROOM3, PPP1R3B, MERTK, APOH, CHEK2, GPT, PNPLA3, ITCH, NEDD4L, APOL3, MAFB, PCCB, NYNRIN, GPAM, EPHA2, ANPEP

Column: Table_1.xlsx-Imaging-based_NAFLD_SNPs-Unnamed_1
Genes (16): PPARG, MAFB, CD276, GPAM, AKNA, PNPLA3, FTO, PCCB, TM6SF2, ABO, MTTP, MTARC1, MLXIP, TRPS1, APOH, SLC30A10

Column: Table_1.xlsx-Biopsy-confirmed_NAFLD_SNPs-Unnamed_1
Genes (25): CRIM1, PPARG, SERPINA1, HSD17B13, KAT7, ABCB11, ERLIN1, TRIM5, APOH, GPAM, MTTP, TM6SF2, MTARC1, IL1RN, AKNA, NYNRIN, MAFB, SLC30A10, APOL3, EPHA2, FTO, KLF10, CD276, PNPLA3, DNAJC22

Column: Table_1.xlsx-Imaging_and_biopsy_confirmed_NA-Unnamed_1
Genes (12): MTTP, PNPLA3, MAFB, APOH, SLC30A10, TM6SF2, AKNA, PPARG, GPAM, CD276, MTARC1, FTO
